Paper: PMC9119934
Source: Rummagene, which extracts columns of genes from supplementary tables. Genes are given as human symbols even where the study used another organism, and not in the table's order.

Column: 41598_2022_12143_MOESM1_ESM.docx-0-Surface_marker
Caption: lines were manufactured and validated by their positive OCT4 and TRA-1-60 expression (Supplementary Fig. **S1**)  Supplementary Information
Genes (166): FCER2, SEMA4D, PLAUR, CD69, CD5, CD44, CD163, CD151, CD80, IGF1R, CD81, ICOS, TNFSF9, MUC1, B3GAT1, KIR3DL1, IL6R, CD99, CD6, CCR3, TNFRSF4, TNFSF8, CD74, NCR3, CD27, F11R, THY1, CD58, IFNGR1, FLT3, CD24, TFRC, LILRA5, SELP, CCR5, LY9, SDC1, GYPA, THBD, ITGB3, SELL, ITGB4, CD180, CD14, PDCD1LG2, CD33, ANPEP, NGFR, CD63, LAMP2, IL12RB1, SLAMF1, ITGA5, VCAM1, PTGDR2, CD7, CD55, CD34, ENTPD1, CXCR4, SIGLEC7, IL2RG, PTPRC, MRC1, PSG1, TNFRSF1B, CD84, TNFRSF9, ITGA6, CD177, CD46, LAMP1, NCAM1, CCR7, SELPLG, SELE, CD36, FCAR, FCGR1A, CD40, MME, CCR6, TNFRSF1A, NT5E, CD93, TNFRSF13B, TSPAN7, F3, CD40LG, PDCD1, CD38, ITGB1, CD83, PECAM1, KIT, LRP1, ITGB2, CXCR3, CD19, CSF3R, ALCAM, ITGAE, KIR2DS1, SPN, IL7R, CD4, SIRPB1, CD70, DPP4, CXCR1, CD37, TNFRSF13C, KLRB1, CD47, ICAM1, KDR, FUT4, CD72, ITGA1, CD48, CD59, IL4R, ICAM3, CSF2RA, IL3RA, TNFRSF8, CD226, CDH5, FASLG, CD86, CD164, CD53, CR1, CD244, IL2RB, CD274, ABCG2, CR2, CD200, NCR1, TLR2, NECTIN2, CTLA4, INSR, MCAM, ERBB2, IL1R2, C5AR1, CEACAM8, GP9, ICAM2, ABCB1, NCR2, CD109, CD22, KLRD1, KLRK1, CD28, FAS, BSG, SEMA7A, CD2, LAIR1, IL6ST, IL10RA, L1CAM
